Paper: PMC5179951
Source: Rummagene, which extracts columns of genes from supplementary tables. Genes are given as human symbols even where the study used another organism, and not in the table's order.

Column: supp_ddw203_AMTNsupplementary5.docx-1-Gene
Caption: Supplementary Data
Genes (25): ADAM15, AMPD1, BRINP3, C20orf141, CACNA1G, CDH20, CLRN3, CST8, EGFR, ERICH2, HECTD3, IGSF9, LZTS3, MDGA1, MLXIPL, MOCOS, POU2F1, PPFIA1, SAMD14, SFPQ, SH3BGRL2, SYTL2, UBA7, ZNF563, ZNF717
